Paper: PMC9909700
Source: Rummagene, which extracts columns of genes from supplementary tables. Genes are given as human symbols even where the study used another organism, and not in the table's order.

Column: fsurg-10-1071259.nxml--Symbol
Caption: and Supplementary Tables S1,S2. 11 NMR-DEGs were obtained after crossover analysis (Figure 2B and **Table 1**)  Differentially expressed genes between glioma and normal samplesCD38BST1PARP9PARP4PARP14PNPNT5CSIRT6SIRT5SLC5A8NMNAT2
Genes (11): BST1, CD38, NMNAT2, NT5C, PARP14, PARP4, PARP9, PNP, SIRT5, SIRT6, SLC5A8
